Paper: PMC13239885
Source: Rummagene, which extracts columns of genes from supplementary tables. Genes are given as human symbols even where the study used another organism, and not in the table's order.

Column: CTM2-16-e70708-s001.xlsx-Table_S13-Table_S13_Primer_sequences_used_for_RT-qPCR
Genes (18): CD44, VIM, TWIST1, CDH2, CCL22, HBEGF, SNAI2, CD24, PVR, CD274, SOX9, SNAI1, TEAD2, TUBB, PROM1, KLF4, LAG3, CCL5
